Paper: PMC9372007
Gene lists read by software from the paper's tables and supplementary files (Rummagene). Names were converted to human gene symbols, whatever the organism studied; row order is not kept.

Column: 11250_2022_Article_3263.nxml--Gene_name
Caption: pair of primers (forward and reverse) was designed for each specific gene (GAPDH, ADIPOQ, CPT**1**)  Primer sequences of genes used for quantitative real-time PCRCPT1ADIPOQFABP4CAPN3RPL7GAPDH
Genes (5): RPL7, ADIPOQ, FABP4, GAPDH, CAPN3
